Paper: PMC5741902
Source: Rummagene, which extracts columns of genes from supplementary tables. Genes are given as human symbols even where the study used another organism, and not in the table's order.

Column: 13287_2017_731_MOESM2_ESM.docx-0-Gene_amplified
Caption: III First-Strand Synthesis System (Life Technologies). PCR was performed using gene-specific primers (Additional file **2**)  Presenting gene expression primers (DOCX 61 kb)
Genes (7): VEGFA BDNF NGF CNTF GDNF GAPDH NTF3
